Paper: PMC11467410
Gene lists read by software from the paper's tables and supplementary files (Rummagene). Names were converted to human gene symbols, whatever the organism studied; row order is not kept.

Column: 41419_2024_7071_MOESM1_ESM.docx-0-Gene_name
Genes (5): BCKDK PPM1K BCKDHA FOXO1 PCK2
